Paper: PMC9800604 (part 9 of 9)
Gene lists read by software from the paper's tables and supplementary files (Rummagene). Names were converted to human gene symbols, whatever the organism studied; row order is not kept.

Column: Table_4.xlsx-subcluster_5_severe_vs_mild-CD16_CD8_TEMRA_5_severe_vs_mild
Genes (688): AAK1, ABCE1, ABCF2, ABHD14B, ACADVL, ACP1, ACSL5, ADAR, ADRB2, AKIRIN2, ALDH9A1, ALOX5AP, ANAPC11, ANKRD44, ANXA2, ANXA4, ANXA5, AP1G2, AP2B1, AP2M1, APOBEC3G, APOL6, ARAP2, ARF1, ARF4, ARFGAP3, ARHGAP10, ARHGAP9, ARHGDIA, ARHGEF6, ARL4C, ARMC10, ARRDC1, ASAH1, ASCL2, ATG5, ATP5F1C, ATP5ME, ATP6V1E1, BABAM1, BACC1, BAX, BAZ1A, BCCIP, BIN1, BOLA3, BST2, BTF3, BTG1, C12orf57, C14orf119, C18orf32, C1GALT1, C1orf21, C9orf78, CAPN2, CAPZB, CASP1, CAST, CCDC107, CCDC25, CCDC69, CCDC82, CCL3, CCL4, CCL5, CCNB1IP1, CCND2, CCND3, CCNK, CCT2, CCT5, CD247, CD300A, CD320, CD44, CD58, CD6, CD74, CD8B, CD96, CDC123, CDC5L, CELF2, CEP78, CHCHD10, CHCHD5, CHD2, CHI3L2, CHLSN, CHURC1, CIAO1, CIAO2A, CIB1, CIRBP, CISD3, CLINT1, CLTC, CMC1, CMTM6, CNIH1, COA3, COA5, COMMD5, COPZ1, CORO1B, COX17, COX5B, COX7A2L, COX7C, CPNE3, CPSF6, CRBN, CRELD2, CSNK1A1, CSNK1D, CSNK2B, CTDSP1, CTNNB1, CUTA, CX3CR1, CXCR4, CYBA, CYBC1, CYCS, DBI, DBNL, DCAF5, DCTN3, DDX21, DDX24, DDX3Y, DENND2D, DHPS, DHRS7, DHX36, DKC1, DNAJC1, DNAJC4, DNMT1, DOCK8, DOK2, DPP7, DSTN, DUSP2, DYNLL1, E2F4, EBP, EEF1D, EEF2, EFHD2, EHD1, EIF1AX, EIF2A, EIF2AK2, EIF2S1, EIF2S2, EIF2S3, EIF3K, EIF3L, EIF4A2, EIF4A3, EIF4G1, EIF5B, ELAVL1, EMC4, EMC6, ENOPH1, ENSA, ENY2, EPB41, ERAP2, ERGIC3, ERICH1, ETFA, EVI2B, F2R, FAAP20, FAM13B, FARSA, FCMR, FCRL6, FDPS, FDX1, FGFBP2, FKBP11, FLT3LG, FNBP4, FUS, FXR1, G3BP1, G3BP2, GABARAPL1, GABARAPL2, GAPDH, GBP1, GBP2, GCSAM, GET3, GGNBP2, GIMAP1, GIMAP6, GIT2, GLTP, GLUD1, GMFG, GNLY, GNPTAB, GOLPH3, GPAA1, GPS2, GRK6, GRSF1, GSTP1, GYG1, GYPC, H1-4, H4C3, HADHA, HAX1, HELZ, HERPUD1, HEXA, HIGD2A, HK1, HLA-DMA, HLA-DPA1, HLA-DPB1, HLA-DQB1, HLA-DRA, HLA-DRB1, HLA-DRB5, HMGB2, HMGN2, HMGN3, HMGN4, HNRNPA0, HNRNPK, HNRNPM, HOPX, HPS1, HSP90AA1, HSP90AB1, HSPA5, HSPBP1, HSPD1, IBTK, ICAM2, ID2, IDH3B, IDH3G, IER2, IFI27L2, IFI35, IFI6, IFITM1, IFITM3, IL16, IL18BP, IL27RA, IL2RB, ILF2, INPP5D, IQGAP1, IQGAP2, IRAG2, ISG15, ITGAL, ITGB1BP1, ITGB2, ITM2A, ITM2B, JPT1, JUN, JUNB, KAT7, KDELR1, KDELR2, KHDRBS1, KIR2DL3, KIR3DL2, KLF6, KLRC2, KLRG1, KMT2E, KRT10, LAIR1, LAMP1, LASP1, LAT, LDHB, LEPROTL1, LGALS1, LIME1, LIPA, LMO4, LPXN, LRBA, LTB, LY9, LYAR, LYPLA1, LYPLA2, MAD1L1, MAD2L2, MAF1, MANF, MAP2K3, MAPK13, MAPK1IP1L, MAPRE2, MCRIP1, MCRS1, MCTP2, MCUB, MED10, MESD, MGAT1, MLX, MMADHC, MOB4, MORF4L1, MRFAP1, MRPL16, MRPL18, MRPL20, MRPL24, MRPL34, MRPL41, MRPL43, MRPL54, MRPL57, MRPS12, MRPS15, MRPS18B, MT-ATP6, MT-ATP8, MT-CO1, MT-CO3, MT-ND1, MT-ND2, MT-ND3, MT-ND4, MT-ND4L, MT-ND5, MT-ND6, MT2A, MTDH, MTSS1, MVD, MX1, MYCBP, MYCBP2, MYDGF, MZT1, N4BP2L1, N4BP2L2, NACA, NAXE, NCOR1, NDUFA10, NDUFA6, NDUFA9, NDUFAB1, NDUFAF4, NDUFB10, NDUFB2, NDUFC2, NDUFS3, NDUFS5, NDUFS7, NDUFV2, NECAP2, NELFCD, NEMF, NIPA2, NME1, NOL7, NOP56, NOSIP, NPEPPS, NSFL1C, NSL1, NSMCE1, NUCB1, NUCB2, NUCLEOLIN, NUDT21, NUDT5, OCIAD2, OGA, OLA1, OSBPL8, OXA1L, PA2G4, PABPC1, PAPOLA, PARP9, PARVG, PBDC1, PCBP1, PCED1B, PCM1, PCNP, PDCD2, PDCD4, PDCD5, PDCD6, PDIA6, PEBP1, PEF1, PEPD, PET100, PIK3R1, PIM1, PLEK, PLGRKT, PLRG1, PMPCA, PNISR, POLD4, POLDIP2, POLR1D, POLR2B, POLR2G, POLR2J, POLR2L, POMP, POP4, PPA1, PPCS, PPDPF, PPID, PPIH, PPM1M, PPP1CB, PPP1R15A, PPP2R2B, PPP2R5C, PPP3CC, PPP4R3B, PPP6C, PQBP1, PRELID1, PRF1, PRKAR1A, PSMB8, PSMC1, PSMC2, PSMC6, PSMD1, PSMD13, PSMD4, PSMD7, PSMD9, PTPN11, PTPRA, PTPRCAP, PTRHD1, PYCARD, PYHIN1, RAB11B, RAB2A, RAB4A, RAB5C, RAB5IF, RABGAP1L, RAD23A, RALGDS, RANGRF, RAP1B, RASA3, RBBP4, RBM17, RBMX, REEP5, RELA, RESF1, RGL4, RGS10, RGS3, RGS9, RILPL2, RIPOR2, RNF11, RNF115, RNF166, RNF181, RNF213, RNF5, RNMT, RNPS1, ROCK1, RORA, RPA2, RPL11, RPL18, RPL21, RPL22, RPL29, RPL36AL, RPL37A, RPL4, RPN2, RPS10, RPS11, RPS13, RPS16, RPS2, RPS26, RPS27, RPS27A, RPS29, RPS4Y1, RPS6KA1, RPS7, RPS8, RPS9, RTN4, S100A10, SAFB, SAMD9, SAMD9L, SAMM50, SAR1A, SAT1, SBDS, SCAMP2, SCAMP3, SCAND1, SDF2, SDF2L1, SDHC, SDR39U1, SEC11A, SEC11C, SEC61A1, SELENOW, SENP6, SEPHS2, SERINC3, SF3A1, SFSWAP, SHARPIN, SIGIRR, SIRT2, SIVA1, SKA2, SLC25A6, SLC2A3, SLC38A1, SLFN5, SLTM, SMARCA2, SMARCB1, SMARCE1, SMC1A, SMDT1, SMG1, SMIM15, SNF8, SNRK, SNRNP40, SNRPB2, SNRPE, SNU13, SNW1, SNX1, SNX3, SPN, SPOCK2, SPON2, SPPL2A, SRP19, SRRM2, SSR1, SSR2, SSRP1, ST13, STARD3NL, STARD7, STAT1, STK17A, STK17B, STK25, STK4, STMN1, SUB1, SUMF2, SUMO3, SUPT6H, SYF2, SYNCRIP, SYTL3, TADA3, TAF11, TAF1D, TAF7, TAOK3, TAPBP, TARS1, TBCA, TBCC, TCEA1, TCEAL8, TES, TIGIT, TMBIM1, TMBIM6, TMED5, TMED9, TMEM123, TMEM14B, TMEM179B, TMEM208, TMEM219, TMEM223, TMEM50A, TMEM9B, TMSB4X, TMX4, TNIK, TOP1, TOX, TOX4, TPR, TRA2B, TRADD, TRAPPC5, TSEN15, TSLIG1, TSPAN32, TSSC4, TUBA1B, TUBB, TUBB4B, TUFM, TUSC2, TWF2, TXNDC12, TXNDC15, TYMP, TYROBP, TZMP1, UBA2, UBC, UBE2G1, UBE2I, UBE2N, UCP2, UNC119, UPF3A, UQCRB, USP1, USP15, USP47, UTP18, VAMP2, VBP1, VCL, VHL, VIM, VMA22, VOPP1, VPS4A, WASF2, WBP1, WDR83OS, WIPF1, WIPI2, WSB1, XAF1, XCL1, XRN1, XRN2, YIPF3, YME1L1, YPEL3, YTHDC1, YWHAB, YWHAE, ZBTB7A, ZDHHC24, ZFAND2B, ZFP36, ZFP36L2, ZNF800, ZNRD2

Column: Table_4.xlsx-subcluster_6_severe_vs_mild-CD16_CD8_TEMRA_6_severe_vs_mild
Genes (887): AAGAB, ABCF1, ABRACL, ACAP1, ACAP2, ACO2, ACTR10, ACTR6, ADAM8, ADD1, ADD3, ADH5, ADISSP, AFF4, AFG3L2, AGPAT1, AK2, AKAP13, AKNA, AKR1B1, ALDH9A1, ALKBH5, ALKBH7, ALOX5AP, AMZ2, ANKRD12, ANKRD36, ANP32E, ANXA1, ANXA2, ANXA5, AOAH, AP1M1, AP1S2, AP2B1, AP3B1, AP3S1, API5, APMAP, ARHGAP17, ARHGDIB, ARHGEF1, ARHGEF6, ARID5B, ARIH2, ARPC2, ARPC3, ARPC5L, ARRDC1, ASXL2, ATG12, ATOX1, ATP1B3, ATP2B1, ATP2B4, ATP5F1C, ATP5MC2, ATP5MG, ATP5MJ, ATP5PB, ATP6V0B, ATP6V0C, ATP6V0D1, ATP6V1E1, ATP6V1F, ATXN7L3B, AUP1, BAZ1A, BBLN, BBX, BCCIP, BCL2, BCL2A1, BCL2L1, BCL7B, BECN1, BEX4, BID, BLCAP, BLOC1S2, BNIP2, BRD2, BRIX1, BRK1, BRWD1, BTF3, BTG2, BUB3, C12orf57, C12orf75, C16orf54, C19orf53, C1QBP, C1orf21, C21orf91, CACYBP, CANX, CAPZA2, CAPZB, CARD16, CASP4, CBX1, CBX3, CCDC107, CCDC124, CCDC47, CCDC59, CCDC82, CCDC91, CCL5, CCNG1, CCNH, CCNL1, CCT3, CCT7, CD164, CD2, CD244, CD2BP2, CD300A, CD44, CD48, CD52, CD53, CD58, CD7, CD74, CD81, CD84, CD99, CDC123, CDC25B, CDC42SE2, CDIPT, CDKN1B, CDS2, CFLAR, CHCHD10, CHD1, CHD2, CHI3L2, CHMP2A, CHMP4A, CHMP5, CIAO2A, CIB1, CIRSR, CISD3, CKLF, CLEC2B, CLIC1, CLINT1, CLSTN3, CLTB, CMC1, CMPK1, CNBP, CNPPD1, CNPY3, COA6, COMMD6, COPG1, COPS2, COPS3, COPS5, COPZ1, CORO1B, CORO7, COTL1, COX11, COX17, COX5A, COX6A1, COX6B1, CREBRF, CRLF3, CRTC3, CSDE1, CSNK1A1, CTNNBL1, CTSA, CTSD, CTSS, CUEDC2, CWC27, CX3CR1, CYBC1, CYCS, CYTH4, DAD1, DAP, DAP3, DARS1, DCTD, DDHD1, DDIT4, DDOST, DDX17, DDX24, DDX5, DDX50, DDX6, DECR1, DERL1, DGKZ, DHRS7, DIAPH1, DKC1, DNAJA1, DNAJC15, DNAJC3, DNAJC9, DRAM2, DTD1, DUSP1, DUSP11, DUSP12, DUSP2, DYNC1H1, DYNLL1, EAPP, ECHS1, EEF1B2, EEF1D, EID1, EIF2AK2, EIF2S1, EIF2S2, EIF3A, EIF3E, EIF3F, EIF3M, EIF4A2, EIF4G1, ELOC, EML4, ENO1, EPC1, EPS15, EPS15L1, EPSTI1, ERBIN, ERCC5, ERGIC2, ERGIC3, ETHE1, EVI2B, FABP5, FAM32A, FAM3C, FAS, FBXO6, FBXO7, FBXW5, FCRL6, FGR, FHL3, FKBP11, FKBP1A, FKBP8, FLI1, FLII, FLT3LG, FMNL1, FNBP1, FOXN3, FOXP1, FTL, FYN, FYRD1, G3BP1, G3BP2, GABARAPL1, GABARAPL2, GADD45B, GANAB, GATAD2B, GBP1, GBP2, GBP4, GDI2, GET3, GFUS, GIMAP5, GIMAP6, GLTP, GLUD1, GNAI2, GNAI3, GNLY, GNPTAB, GNPTG, GOLGA7, GPAA1, GPATCH8, GPI, GPR108, GPR65, GRB2, GRHPR, GSTO1, GTF2A2, GTF3C1, GYPC, GZMA, GZMB, GZMK, H1-3, H1-4, H2AZ2, H3-3B, H4C3, HBP1, HERPUD1, HERPUD2, HIF1A, HIKESHI, HINT1, HK1, HLA-C, HLA-DPA1, HLA-DPB1, HLA-DQA1, HLA-DQA2, HLA-DQB1, HLA-DRA, HLA-DRB1, HLA-DRB5, HLA-E, HLA-F, HMGB1, HMGB2, HMGN2, HNRNPA0, HNRNPAB, HNRNPC, HNRNPD, HNRNPDL, HNRNPH3, HPF1, HSD17B11, HSH2D, HSPA1A, HSPA8, HSPA9, HSPB1, HSPD1, IAH1, IARS2, ICAM2, ICAM3, IDH3B, IER2, IER3IP1, IFI16, IFI35, IFI6, IFITM1, IFITM2, IFITM3, IFT25, IKBKG, IKZF2, IL2RB, IL32, ILF3, IMMT, IMP3, IMP4, ING4, INO80E, IQGAP1, IRF2BP2, IRF3, ISG15, ITGAL, ITGB2, ITK, ITM2A, ITM2B, JADE2, JPT1, JUN, JUNB, KDELR1, KEAP1, KIAA0040, KIF5B, KIR2DL3, KIR3DL2, KLC1, KLF2, KLF3, KLF6, KLRC2, KLRC4, KLRD1, KMT2C, KPNB1, LAMP1, LAMTOR2, LAMTOR4, LAPTM5, LASP1, LCK, LDHA, LDHB, LENG8, LGALS1, LIME1, LMBRD1, LPCAT1, LPIN1, LRIF1, LRRFIP1, LSP1, LTAP1, LY9, LYPLA1, LYPLA2, LYSMD2, MACROH2A1, MAD1L1, MANF, MAP1S, MAP3K8, MAP4K1, MAPRE2, MARCHF7, MATK, MAX, MBP, ME2, MED29, METAP2, MGAT1, MGMT, MIEN1, MOAP1, MOB4, MPG, MPLKIP, MRPL10, MRPL20, MRPL33, MRPL34, MRPL43, MRPL49, MRPL51, MRPL52, MRPS2, MRPS21, MT-ATP6, MT-ND1, MT-ND2, MT-ND4L, MT-ND5, MT1E, MTA2, MTDH, MTF2, MTPN, MX1, MX2, MYL6, MYO1F, MZT1, NAA38, NACA, NARS1, NCK1, NCOR2, NCR1, NCR3, NDEL1, NDUFA11, NDUFA2, NDUFA5, NDUFAB1, NDUFB1, NDUFB7, NDUFB9, NDUFS2, NDUFS6, NDUFS8, NECAP2, NEMF, NFATC2, NFKBIA, NGLY1, NHERF1, NINJ1, NOA1, NOL11, NOP56, NOSIP, NPC2, NQO2, NRBP1, NTMT1, NUB1, NUCB1, NUCLEOLIN, NUTF2, OBI1, OCIAD2, ODC1, OGA, OGDH, OGFR, OSBPL8, OSTC, OTULINL, P2RY8, P4HB, PA2G4, PAIP1, PCBD1, PCNP, PCSK7, PDAP1, PDCD10, PDCD6, PDCD6IP, PDIA4, PDIA6, PDLIM2, PFKP, PGM1, PHF1, PHF20, PITPNB, PLAC8, PLEKHJ1, PLSCR3, PMM2, PNKD, PNRC2, POLR1D, POLR2E, POLR2F, POLR2K, POLR3GL, POMP, POP4, PPDPF, PPIB, PPM1A, PPP1CA, PPP1CB, PPP1CC, PPP1R11, PPP1R15A, PPP2CA, PPP2R5E, PPP4C, PPP4R3B, PQBP1, PRDM2, PRDX4, PREB, PRF1, PRMT2, PRPF38B, PRR5, PRRC2A, PSAP, PSENEN, PSMA1, PSMA3, PSMB7, PSMC1, PSMC4, PSMC5, PSMD1, PSMD11, PSMD4, PSME2, PSTPIP1, PTDSS1, PTPN4, PTPN7, PTRHD1, PWP1, PYCR2, PYURF, RAB11A, RAB27A, RAB37, RAB6A, RAB8B, RAD21, RAD50, RAE1, RALGDS, RASSF5, RBBP7, RBM17, RBM22, RBM3, RBM39, RBM42, REEP5, REL, RER1, RFC1, RFTN1, RGS3, RHOF, RHOG, RHOH, RIN3, RIOK3, RNASET2, RNF113A, RNF126, RNF166, RNF187, RNF7, RO60, RPL15, RPL21, RPL23, RPL35A, RPL39, RPL5, RPL7, RPL7A, RPL7L1, RPLP1, RPS11, RPS15, RPS15A, RPS2, RPS20, RPS26, RPS4Y1, RPS6KA1, RPS7, RRAGA, RSAD1, RSBN1L, RSL1D1, RTF2, RTN3, RWDD4, S1PR5, SACM1L, SAMD9, SAMD9L, SAP30BP, SBNO1, SCAMP3, SCML4, SCRN2, SDHD, SEC11A, SEC13, SECISBP2, SELENOK, SELENOM, SELENOS, SELENOW, SELL, SELPLG, SEPHS2, SEPTIN2, SEPTIN7, SEPTIN9, SERINC1, SERPINB1, SET, SETX, SF3A1, SFPQ, SH2D2A, SH3BGRL3, SH3BP1, SHFL, SHISA5, SHOC2, SIGIRR, SIRAL2, SLAMF7, SLC10A3, SLC25A5, SLC25A6, SLC3A2, SLC52A2, SLC75A1, SLF1, SLIRP, SLTM, SMARCA2, SMARCB1, SMARCC2, SMC1A, SMCHD1, SMDT1, SMIM12, SMIM26, SMNDC1, SNRK, SNRPB2, SNRPN, SNU13, SNW1, SNX17, SNX20, SOD1, SON, SP110, SPAG7, SPNS3, SPOP, SQSTM1, SRP54, SRP68, SRPK2, SRPRA, SRRM1, SRRM2, SRSF1, SRSF2, SRSF5, SRSF7, SRSF8, SRSF9, SS18L2, SSB, SSR2, SSR3, ST13, STARD3NL, STING1, STIP1, STK10, STK4, STMP1, STOML2, STUB1, STX7, STX8, SUB1, SYF2, SYNE1, SYNRG, SZRD1, TACC1, TAF11, TAF7, TAGAP, TAP1, TAPBP, TBCC, TC2N, TCEA1, TCF25, TCF7, TERF2IP, TEX264, TFAM, TGFB1, TGOLN2, THAP1, THOC3, THRAP3, THUMPD1, TIAL1, TIMM17A, TIMM17B, TINF2, TIPRL, TMBIM6, TMED10, TMEM109, TMEM123, TMEM134, TMEM183A, TMEM219, TMEM222, TMEM256, TMEM50B, TMEM87A, TMEM9B, TMOD3, TMUB2, TNFRSF14, TNFRSF1B, TNFSF14, TNIK, TOR1A, TPR, TRA2A, TRAF3IP3, TRAFD1, TRANK1, TRAPPC2L, TRAPPC4, TRAPPC5, TRAPPC6A, TRAT1, TRIM11, TRIM4, TRMT112, TRPC4AP, TRPM7, TSLIG1, TSPAN14, TSPAN32, TSPYL1, TSR2, TSTD1, TTC14, TTC38, TUBA1A, TUT4, TXN2, TXNDC12, TXNDC15, TXNL1, TXNL4A, TYROBP, U2AF2, U2SURP, UBA52, UBE2B, UBE2F, UBE3A, UBL4A, UBQLN1, UBQLN2, UCP2, UFM1, UGP2, UQCC2, UQCRB, UQCRC2, USP10, USP34, USP4, USP8, UTP3, VAMP5, VAPA, VASP, VDAC1, VMA22, VOPP1, VPS25, VPS29, VPS51, VSIR, WASF2, WBP1, WBP11, WBP2, WDR45, WDR48, WNK1, WRAP73, WTAP, XAF1, XBP1, XCL1, XCL2, XIAP, XRCC6, YIF1B, ZAP70, ZBTB1, ZC3H13, ZEB2, ZFP36L1, ZFP36L2, ZNF217, ZNF22, ZNF281, ZNF362, ZNF511, ZNF706, ZNF721, ZNF770, ZNF800, ZNFX1, ZNHIT1, ZRSR2

Column: Table_6.xlsx-TF_activity_subcluster1-differential_TF_activity_in_CD16_CD8_TEMRA_1
Caption: mild disease in all 6 NK-like subtypes ( Figures 5I , S6H, I ; **Table S8**)  Results of differential transcription factor activity in CD16+ CD8+ T cell subtypes between the conditions  Click here for additional data file
Genes (181): AHR, AR, ARID1B, ARID2, ARID3A, ARNT, ATF3, ATF7, BACH1, BACH2, BATF, BCL11A, BCL3, BCL6, BHLHE22, BHLHE40, CEBPA, CEBPG, CREB1, CREB3, CREB3L1, CREM, CTCF, CTCFL, CUX1, DUX4, E2F1, E2F4, E2F6, E2F7, EBF1, EGR1, ELF1, ELF5, ELK1, ELK4, ESR1, ESR2, ESRRA, ETS1, ETV1, FOS, FOXJ2, FOXK2, FOXM1, FOXO1, FOXO3, FOXP1, FOXP2, GABPA, GATA2, GATA3, GATA6, GATAD1, GFI1B, GRHL2, HBP1, HIF1A, HMBOX1, HNF4G, HOXB13, IKZF1, IRF1, IRF2, IRF3, IRF4, IRF9, JUN, JUNB, KLF1, KLF13, KLF5, KLF6, KLF9, KMT2A, LYL1, MAF, MAFB, MAFF, MAFK, MAX, MAZ, MBD1, MEF2A, MEF2B, MEF2C, MEIS2, MIER1, MITF, MNT, MTA3, MXI1, MYBL2, MYC, MYOD1, NANOG, NCOR1, NCOR2, NEUROD1, NFATC1, NFE2, NFKB1, NFYA, NFYB, NONO, NR2C2, NR2F1, NR4A1, NRF1, ONECUT1, OTX2, PAX5, PBX2, PBX3, PDX1, PKNOX1, POU2F2, POU4F2, POU5F1, PRDM1, PRDM14, RCOR1, RELA, RELB, RFX5, RFXANK, RFXAP, RUNX2, RUNX3, SMAD1, SMAD2, SMAD3, SNAI2, SOX13, SOX2, SOX6, SP1, SP2, SP3, SP4, SPI1, SPIB, SSRP1, STAT1, STAT2, STAT3, STAT4, STAT5A, TAF1, TBP, TBX21, TCF12, TCF25, TCF3, TCF4, TCF7, TCF7L2, TEAD1, TEAD2, TEAD4, TFAP2A, THAP1, THAP11, TP53, TP73, USF1, USF2, WT1, YY1, ZBED1, ZBTB11, ZBTB7A, ZEB1, ZEB2, ZFX, ZKSCAN1, ZNF143, ZNF263, ZNF384, ZNF639, ZNF740

Column: Table_6.xlsx-TF_activity_subcluster2-differential_TF_activity_in_CD16_CD8_TEMRA_2
Genes (161): AHR, AR, ARID3A, ARNT, ATF3, BACH1, BACH2, BATF, BCL11A, BCL3, BCL6, BHLHE22, BHLHE40, CEBPA, CEBPG, CREB1, CREB3, CREB3L1, CREM, CTCF, CTCFL, CUX1, DUX4, E2F1, E2F4, E2F6, E2F7, EBF1, EGR1, ELF1, ELF5, ELK1, ELK4, ESR1, ESRRA, ETS1, ETV1, FOS, FOXK2, FOXM1, FOXO1, FOXO3, FOXP1, FOXP2, GABPA, GATA3, GATA6, GFI1B, GRHL2, HBP1, HIF1A, HMBOX1, HNF4G, IKZF1, IRF1, IRF2, IRF3, IRF4, IRF9, JUN, JUNB, KLF1, KLF13, KLF5, KLF6, KLF9, KMT2A, LYL1, MAF, MAFF, MAFK, MAX, MAZ, MBD1, MEF2A, MEF2B, MEF2C, MEIS2, MITF, MNT, MXI1, MYC, MYOD1, NEUROD1, NFATC1, NFE2, NFKB1, NFYA, NFYB, NONO, NR2C2, NR2F1, NR4A1, NRF1, ONECUT1, PAX5, PBX2, PBX3, PDX1, PKNOX1, POU2F2, POU4F2, POU5F1, PRDM1, PRDM14, RCOR1, RELA, RELB, RFX5, RFXANK, RFXAP, RUNX1, RUNX2, RUNX3, SMAD3, SNAI2, SOX13, SOX2, SP1, SP3, SP4, SPI1, SPIB, SSRP1, STAT1, STAT2, STAT3, STAT4, STAT5A, STAT5B, TAF1, TBP, TBX21, TCF12, TCF25, TCF4, TCF7, TEAD1, TEAD2, TEAD4, TFAP2A, TFAP4, THAP1, THAP11, TP53, USF1, USF2, WT1, YY1, ZBED1, ZBTB11, ZBTB7A, ZEB1, ZEB2, ZFX, ZKSCAN1, ZNF143, ZNF263, ZNF384, ZNF639, ZNF740

Column: Table_6.xlsx-TF_activity_subcluster3-differential_TF_activity_in_CD16_CD8_TEMRA_3
Genes (191): AHR, AR, ARID1B, ARID2, ARID3A, ARNT, ATF3, ATF7, BACH1, BACH2, BATF, BCL11A, BCL3, BCL6, BHLHE22, BHLHE40, CEBPA, CEBPG, CREB1, CREB3, CREB3L1, CREM, CTCF, CTCFL, CUX1, DUX4, E2F1, E2F4, E2F6, E2F7, EBF1, EGR1, ELF1, ELF3, ELF5, ELK1, ELK4, ESR1, ESRRA, ETS1, ETV1, FOS, FOXJ2, FOXK2, FOXM1, FOXO1, FOXO3, FOXP1, FOXP2, GABPA, GATA2, GATA3, GATA6, GATAD1, GFI1B, GRHL2, HBP1, HIF1A, HINFP, HMBOX1, HNF4G, HOXB13, HSF1, IKZF1, IRF1, IRF2, IRF3, IRF4, IRF9, JUN, JUNB, KLF1, KLF13, KLF5, KLF6, KLF9, KMT2A, LYL1, MAF, MAFB, MAFF, MAFK, MAX, MAZ, MBD1, MEF2A, MEF2B, MEF2C, MEIS1, MEIS2, MIER1, MITF, MNT, MTA1, MTA2, MTA3, MXI1, MYBL2, MYC, MYOD1, NANOG, NCOR1, NCOR2, NEUROD1, NFATC1, NFE2, NFKB1, NFYA, NFYB, NONO, NR2C2, NR2F1, NR4A1, NRF1, ONECUT1, OTX2, PAX5, PBX2, PBX3, PDX1, PKNOX1, POU2F2, POU4F2, POU5F1, PRDM1, PRDM14, RCOR1, RELA, RELB, RFX5, RFXANK, RFXAP, RUNX1, RUNX2, RUNX3, SMAD1, SMAD2, SMAD3, SMAD5, SMARCC2, SNAI2, SOX13, SOX2, SOX6, SP1, SP2, SP3, SP4, SPI1, SPIB, SSRP1, STAT1, STAT2, STAT3, STAT4, STAT5A, TAF1, TBP, TBX21, TCF12, TCF25, TCF3, TCF4, TCF7, TCF7L2, TEAD1, TEAD2, TEAD4, TFAP2A, TFAP4, THAP1, THAP11, TP53, TP73, UBTF, USF1, USF2, WT1, YY1, ZBED1, ZBTB11, ZBTB7A, ZEB1, ZEB2, ZFX, ZKSCAN1, ZNF143, ZNF263, ZNF384, ZNF639, ZNF740

Column: Table_6.xlsx-TF_activity_subcluster4-differential_TF_activity_in_CD16_CD8_TEMRA_4
Genes (211): AHR, AR, ARID1A, ARID1B, ARID2, ARID3A, ARNT, ASCL1, ATF3, ATF7, BACH1, BACH2, BATF, BCL11A, BCL3, BCL6, BHLHE22, BHLHE40, CEBPA, CEBPG, CREB1, CREB3, CREB3L1, CREM, CTCF, CTCFL, CUX1, DUX4, E2F1, E2F4, E2F5, E2F6, E2F7, EBF1, EGR1, ELF1, ELF3, ELF5, ELK1, ELK4, EOMES, ESR1, ESRRA, ETS1, ETV1, FOS, FOXJ2, FOXK2, FOXM1, FOXO1, FOXO3, FOXP1, FOXP2, GABPA, GATA2, GATA3, GATA6, GATAD1, GFI1B, GRHL2, HBP1, HIF1A, HINFP, HMBOX1, HNF4G, HOXA9, HOXB13, HSF1, IKZF1, IRF1, IRF2, IRF3, IRF4, IRF9, JUN, JUNB, KDM5B, KLF1, KLF13, KLF5, KLF6, KLF9, KMT2A, LYL1, MAF, MAFB, MAFF, MAFG, MAFK, MAX, MAZ, MBD1, MEF2A, MEF2B, MEF2C, MEIS1, MEIS2, MIER1, MITF, MNT, MTA1, MTA2, MTA3, MXI1, MYB, MYBL2, MYC, MYOD1, NANOG, NCOA3, NCOR1, NCOR2, NEUROD1, NFATC1, NFE2, NFE2L1, NFKB1, NFKB2, NFYA, NFYB, NONO, NR2C2, NR2F1, NR2F6, NR4A1, NRF1, ONECUT1, OTX2, PAX5, PBX2, PBX3, PDX1, PKNOX1, POU2F2, POU4F2, POU5F1, PRDM1, PRDM14, PROX1, RCOR1, RELA, RELB, RFX1, RFX5, RFXANK, RFXAP, RUNX1, RUNX2, RUNX3, SIX2, SMAD1, SMAD2, SMAD3, SMAD5, SMARCC2, SNAI2, SOX13, SOX2, SOX6, SP1, SP2, SP3, SP4, SPI1, SPIB, SREBF1, SREBF2, SSRP1, STAT1, STAT2, STAT3, STAT4, STAT5A, STAT5B, STAT6, TAF1, TAL1, TBP, TBX21, TCF12, TCF25, TCF3, TCF4, TCF7, TCF7L2, TEAD1, TEAD2, TEAD4, TFAP2A, TFAP4, THAP1, THAP11, TP53, TP73, UBTF, USF1, USF2, WT1, YY1, ZBED1, ZBTB11, ZBTB7A, ZEB1, ZEB2, ZFX, ZKSCAN1, ZNF143, ZNF263, ZNF384, ZNF639, ZNF740

Column: Table_6.xlsx-TF_activity_subcluster5-differential_TF_activity_in_CD16_CD8_TEMRA_5
Genes (176): AR, ARID2, ARID3A, ARNT, ATF3, BACH1, BACH2, BATF, BCL11A, BCL3, BCL6, BHLHE22, BHLHE40, CEBPA, CEBPG, CREB1, CREB3, CREB3L1, CREM, CTCF, CTCFL, CUX1, E2F1, E2F4, E2F6, E2F7, EBF1, EGR1, ELF1, ELF5, ELK1, ELK4, ESR1, ESRRA, ETS1, ETV1, FOS, FOXJ2, FOXK2, FOXM1, FOXO1, FOXO3, FOXP1, FOXP2, GABPA, GATA2, GATA3, GATA6, GATAD1, GFI1B, GRHL2, HBP1, HIF1A, HMBOX1, HNF4G, IKZF1, IRF1, IRF2, IRF3, IRF4, IRF9, JUN, JUNB, KLF1, KLF13, KLF5, KLF6, KLF9, KMT2A, LYL1, MAF, MAFB, MAFF, MAFK, MAX, MAZ, MBD1, MEF2A, MEF2B, MEF2C, MEIS2, MIER1, MITF, MNT, MTA1, MTA2, MXI1, MYBL2, MYC, MYOD1, NEUROD1, NFATC1, NFE2, NFKB1, NFKB2, NFYA, NFYB, NONO, NR2C2, NR2F1, NR4A1, NRF1, ONECUT1, PAX5, PBX2, PBX3, PDX1, PKNOX1, POU2F2, POU4F2, POU5F1, PRDM1, PRDM14, PROX1, RCOR1, RELA, RELB, RFX5, RFXANK, RFXAP, RUNX1, RUNX2, RUNX3, SIX2, SMAD1, SMAD2, SMAD3, SNAI2, SOX13, SOX2, SOX6, SP1, SP3, SP4, SPI1, SPIB, SSRP1, STAT1, STAT2, STAT3, STAT4, STAT5A, STAT5B, TAF1, TBP, TBX21, TCF12, TCF25, TCF4, TCF7, TCF7L2, TEAD1, TEAD2, TEAD4, TFAP2A, TFAP4, THAP1, THAP11, TP53, TP73, USF1, USF2, WT1, YY1, ZBED1, ZBTB11, ZBTB7A, ZEB1, ZEB2, ZFX, ZKSCAN1, ZNF143, ZNF263, ZNF384, ZNF639, ZNF740

Column: Table_6.xlsx-TF_activity_subcluster6-differential_TF_activity_in_CD16_CD8_TEMRA_6
Genes (184): AHR, AR, ARID2, ARID3A, ARNT, ATF3, ATF7, BACH1, BACH2, BATF, BCL11A, BCL3, BCL6, BHLHE22, BHLHE40, CEBPA, CEBPB, CEBPG, CREB1, CREB3, CREB3L1, CREM, CTCF, CTCFL, CUX1, DUX4, E2F1, E2F4, E2F6, E2F7, EBF1, EGR1, ELF1, ELF5, ELK1, ELK4, EOMES, ESR1, ESRRA, ETS1, ETV1, FOS, FOXJ2, FOXK2, FOXM1, FOXO1, FOXO3, FOXP1, FOXP2, GABPA, GATA2, GATA3, GATA6, GATAD1, GFI1B, GRHL2, HBP1, HIF1A, HMBOX1, HNF4G, IKZF1, IRF1, IRF2, IRF3, IRF4, IRF9, JUN, JUNB, KLF1, KLF13, KLF5, KLF6, KLF9, KMT2A, LYL1, MAF, MAFB, MAFF, MAFK, MAX, MAZ, MBD1, MEF2A, MEF2B, MEF2C, MEIS2, MIER1, MITF, MNT, MTA1, MTA2, MTA3, MXI1, MYB, MYBL2, MYC, MYOD1, NCOR1, NEUROD1, NFATC1, NFE2, NFKB1, NFKB2, NFYA, NFYB, NONO, NR2C2, NR2F1, NR4A1, NRF1, ONECUT1, OTX2, PAX5, PBX2, PBX3, PDX1, PKNOX1, POU2F2, POU4F2, POU5F1, PRDM1, PRDM14, RCOR1, REL, RELA, RELB, RFX1, RFX5, RFXANK, RFXAP, RUNX1, RUNX2, RUNX3, SMAD2, SNAI2, SOX13, SOX2, SOX6, SP1, SP3, SP4, SPI1, SPIB, SSRP1, STAT1, STAT2, STAT3, STAT4, STAT5A, STAT5B, TAF1, TBP, TBX21, TCF12, TCF25, TCF3, TCF4, TCF7, TCF7L2, TEAD1, TEAD2, TEAD4, TFAP2A, TFAP4, THAP1, THAP11, TP53, TP73, USF1, USF2, WT1, YY1, ZBED1, ZBTB11, ZBTB7A, ZEB1, ZEB2, ZFX, ZKSCAN1, ZNF143, ZNF263, ZNF384, ZNF639, ZNF740

Column: Table_7.xlsx-DEGs_mild_vs_severe_CD16_CD8-DEGs_all_CD16_CD8_TEMRA_cells_mild_vs_severe
Caption: gene expression analysis between CD16+ CD8+ TEMRA cells from mild and severe COVID-19 ( **Table S9**)  Differential gene expression analysis results between mild and severe SARS-CoV-2 infection in CD8+ NK-like TEMRA cells  Click here for additional data file
Genes (159): ADAR, ALOX5AP, ANXA5, APOL6, ARRB2, ASCL2, ATP5ME, ATP5MG, BAX, BST2, BTF3, BTG1, CCL4L2, CCL5, CD300A, CD52, CD69, CD7, CD74, CD8B, CMC1, CORO1B, COTL1, CTSA, CX3CR1, CXCR4, DDIT4, DUSP2, EEF1D, EIF1AX, EIF2AK2, EIF2S3, EIF5A, ERAP2, FCMR, FCRL6, FGFBP2, FKBP5, FYN, GAPDH, GBP1, GIMAP6, GLTP, GMFG, GNLY, GNPTAB, GYPC, GZMB, GZMK, H1-3, H1-4, H4C3, HERPUD1, HIGD2A, HLA-A, HLA-DMA, HLA-DPA1, HLA-DPB1, HLA-DQA1, HLA-DQB1, HLA-DRA, HLA-DRB1, HLA-DRB5, HMGN3, HSP90AA1, ICAM2, IER2, IFI6, IFITM1, IFITM2, IFITM3, IKZF2, IL2RB, IRF9, ISG20, ITGB2, ITM2A, JPT1, JUNB, KHDRBS1, KIR2DL3, KIR3DL2, KLRB1, KLRC2, KLRG1, LAIR1, LDHB, LEPROTL1, LGALS1, LIME1, LTB, LYAR, MAD1L1, MATK, MT-ATP6, MT-ATP8, MT-CO3, MT-CYB, MT-ND1, MT-ND2, MT-ND3, MT-ND4, MT-ND4L, MT-ND5, MT-ND6, MT1F, MX1, NFKBIA, NINJ1, NPC2, PCBP1, PIK3R1, PLAC8, PLEK, POMP, PPDPF, PTRHD1, PYCARD, RNF213, RPLP1, RPS11, RPS15A, RPS2, RPS26, RPS29, RPS4Y1, RPS7, S1PR1, SAMD9L, SH2D2A, SH3BGRL3, SHFL, SIT1, SLA2, SLC25A6, SLFN5, SLTM, SPN, SPON2, SUB1, SYTL3, TAF7, TAP1, TAPBP, TBX21, TMBIM1, TMEM123, TMSB4X, TRAT1, TSC22D3, TUBA1A, TUBA1B, TYROBP, XAF1, XBP1, XCL1, ZFP36, ZFP36L1, ZFP36L2

Column: Table_7.xlsx-mild_score_genes-genes_in_mild_disease_score
Genes (20): CD300A, CD7, FCRL6, GNLY, GNPTAB, HLA-A, IFITM1, IFITM2, IL2RB, ITGB2, KIR2DL3, KIR3DL2, KLRB1, KLRC2, MT-ND3, PLAC8, RPS29, TBX21, TMSB4X, TYROBP

Column: Table_7.xlsx-severe_score_genes-genes_in_severe_disease_score
Genes (8): CCL5, CMC1, DUSP2, FYN, HLA-DPA1, HLA-DRB5, KLRG1, SYTL3
